Source: Rummagene, which extracts columns of genes from supplementary tables. Genes are given as human symbols even where the study used another organism, and not in the table's order.

Genes (10): PALB2, MSH6, MLH1, CDH1, BRCA2, BRCA1, PMS2, PTEN, TP53, MSH2
Column: pone.0203553.s003.docx-0-Gene; pone.0203553.s008.xlsx-Variants-Gene
Caption: retained 1 to 4 in silico predictors from the 16 candidate standalone scores tested (**S3 Table**)  In silico predictors retained in gene-specific IVP models.a No. of variants in gene-specific training data included the classified variants in MGPT data from the same gene and those from other genes with minimal average distance to meet the sample size criterion of nneg ≥ 5 and npos ≥ 5. b The IVP models were built on a subset of 16 standardized scores (gra, …, mua) in unit range of 0 to 1 from their original scores (Grantham, …, FATHMM), as follows: gra = (Grantham– 5)/215, ger = (GERP++ + 12.3)/18.5, pcv = phastCons_vertebrate, pcm = phastCons_mannalian, agv = AGVGD/65, sif = 1 –SIFT, mup = MutPred, sip = Siphy/38, lrt = LRT, ppv = (phyloP_vertebrate + 20)/30, ppm = (phyloP_mammalian + 13.3)/14.5, pov = Polyphen2_HVAR, pod = Polyphen2_HDIV, mua = (MutationAssessor + 5.2)/11.7, pro = (PROVEAN + 14)/28, and fat = (FATHMM + 16.2)/26.9.(DOCX)  Click here for additional data file

Paper: PMC6136750
